Source: Rummagene, which extracts columns of genes from supplementary tables. Genes are given as human symbols even where the study used another organism, and not in the table's order.

Genes (16): GCLM, TXNRD1, PRDX3, MT2A, GSTP1, NQO1, HMOX1, SLC7A11, GPX3, SRXN1, MT1X, TXN, CAT, SOD2, GPX1, GSR
Column: v1.xml-Table_3-Gene

Paper: PMC13702131
